Gene lists read by software from the paper's tables and supplementary files (Rummagene). Names were converted to human gene symbols, whatever the organism studied; row order is not kept.

Genes (487): AASS, ABCG1, ABHD4, ABHD5, ABHD6, ABI3, ACSS3, ACTL6B, ACTN1, ACVRL1, ADA, ADAM9, ADAMTS1, ADCY8, ADD2, ADD3, ADORA2B, AEBP1, AFF3, AGPAT3, AHCY, AIG1, ALAD, ALDH1A1, ALDH1L1, ALDH2, ALDH6A1, AMH, ANGPT1, ANK1, ANKRD13C, ANP32E, ANXA1, ANXA3, ANXA5, AP2A1, AP2M1, APOE, APP, ARHGEF3, ASAH1, ASAP2, ASPH, ATP2B2, ATP5PF, ATP5PO, ATP7B, B3GNT2, B4GALT6, BACE2, BACH1, BASP1, BBOX1, BCL2, BEX1, BMP7, BRWD1, BST2, BTG2, BTG3, C11orf87, C21orf91, C2CD2, C3, C5orf22, CA1, CA2, CALCOCO2, CAPN2, CAPRIN1, CAT, CBR1, CCDC124, CCKBR, CCN2, CCT8, CD22, CD244, CD300A, CD36, CD44, CD47, CD55, CD74, CD93, CEBPD, CEP350, CFAP298, CFAP410, CFH, CHAF1B, CHL1, CHPT1, CIAO2A, CLCN4, CLOCK, COL18A1, COL6A1, COL6A2, CORO2B, COX8A, CP, CPA3, CPD, CPLX2, CRYZL1, CSF2RB, CST3, CSTA, CSTB, CTNNBL1, CTSC, CTSG, CX3CR1, CXADR, CYBRD1, CYC1, CYGB, CYTL1, CYYR1, DDIT4L, DDX17, DDX18, DHRS3, DIDO1, DIP2A, DIRAS1, DLX1, DNAH11, DOCK9, DONSON, DOP1B, DSCAM, DUSP7, DYRK1A, EAF1, EBF1, EDN1, EIF2AK2, EIF4G3, EMILIN2, EMP1, EMP2, ENO3, ENPP2, EOMES, EPCIP, EPHA3, EPRS1, EREG, ERG, ETNPPL, ETS2, ETV3, ETV5, EVA1C, EZR, FADS3, FAM107A, FARSA, FARSB, FAT4, FCER1A, FCGR2A, FCRLA, FH, FKBP4, FN1, FNDC1, FOLR1, FOS, FST, FUCA1, FXYD6, GABPA, GABRA1, GALC, GALNT17, GART, GATD3, GBP6, GET1, GFRA2, GJA1, GJB6, GLIS3, GM2A, GMPR, GNA11, GORASP1, GPATCH2L, GPC4, GREM1, GSAP, GSK3A, GSN, GUCY1A1, GUCY1B1, GYPC, H2AZ2, HBP1, HBS1L, HDC, HIF3A, HLCS, HMGN1, HNRNPA0, HOXA10, HOXD3, HPCAL1, HPGD, HSP90AB1, HSPA13, HSPG2, ICAM2, IFI27, IFIT1B, IFIT3, IFITM2, IFNAR1, IFNAR2, IFNAR2-IL10RB, IGF2BP2, IGFBP5, IGSF8, IL10RB, IL4R, ILF3, INPP4B, INPP5F, IRAG1, IRF7, IRGM, ISLR, ITGA5, ITGB2, ITGB4, ITGB7, ITGB8, ITSN1, KCNH2, KDM6A, KYNU, LAMA5, LARP1, LBH, LCN6, LDHC, LGALS3BP, LPAR6, LRPAP1, LRRC10, LRRN3, LSS, LTN1, LY75, LYRM7, MACROH2A1, MAGI1, MAP2, MBP, MCM3AP, MEIS1, MINDY2, MIS18A, MMP1, MORC3, MPST, MR1, MRPL39, MRPS12, MRPS6, MS4A1, MT1M, MX1, MXI1, MYL4, N4BP2L2, NAF1, NAP1L1, NAV1, NCAM1, NCAM2, NCBP2AS2, NCK2, NDUFV3, NEK7, NIBAN3, NID1, NNAT, NOVA1, NPL, NR4A1, NR4A3, NREP, NRIP1, NT5DC1, NUAK1, OSBPL3, P4HB, PAK2, PALLD, PAPOLA, PAPSS2, PAXBP1, PCNT, PDGFRB, PDK1, PDK3, PDLIM5, PDXK, PEBP1, PECAM1, PFKL, PICALM, PIGP, PIK3C2A, PKM, PKNOX1, PKP2, PLAC8, PLBD2, PLCD1, PLD3, PLEKHO1, PLIN2, PLK2, PLPP3, PLTP, PLXNB2, PNISR, PNMA1, PODNL1, POFUT2, PORCN, PPIB, PPP1CA, PRDM1, PRDX1, PRDX6, PRKCA, PRMT2, PROKR2, PRXL2A, PSMG1, PTTG1IP, PWP2, PYGL, QKI, RASGRP2, RBFOX1, RBM39, RCAN1, RDX, RERE, RFX4, RHOBTB3, RIGI, RMDN1, RNF212, ROBO1, ROGDI, RRP1B, RTP4, RWDD2B, S100A10, S100A13, S100A6, S100A9, S100B, S1PR1, SAMHD1, SAMSN1, SATB1, SCAF4, SCMH1, SELENBP1, SELENOP, SEPTIN2, SERINC2, SERPINB6, SERPINF1, SERPING1, SEZ6L2, SGCD, SGMS1, SGPP1, SLC12A6, SLC15A2, SLC17A7, SLC25A36, SLC2A1, SLC2A5, SLC39A8, SLC44A1, SLC52A3, SLC5A3, SLC7A2, SLC7A8, SLCO3A1, SMOC1, SNRPB, SOD1, SON, SOSTDC1, SOX15, SOX9, SPARC, SPP1, SPRY1, SPTBN1, SRGN, SSNA1, ST3GAL6, STK26, STK38, STOM, STX7, SUMO3, SYNJ1, SYTL4, TAGLN, TAGLN2, TBC1D9, TBX1, TCF7L2, TFCP2L1, TFR2, THOC7, TIMP1, TIMP3, TMBIM6, TMCO1, TMED10, TMEM196, TMEM259, TMEM50B, TMPRSS3, TMT1A, TNFRSF1A, TP53BP2, TPM2, TRAM1, TRAPPC10, TRDN, TRIB2, TRIM5, TSC22D2, TSHZ2, TSPAN4, TSPYL5, TST, TTC3, TTC39A, TTC39B, TUBB6, TYRO3, U2AF1, UAP1, UBASH3A, UBE2G2, UBE2J1, UBE2W, ULK2, URB1, USP16, USP18, USP25, USP37, VCL, VDR, VIM, VKORC1L1, VPS26C, WARS1, WASF1, WDR4, WWTR1, XPO7, YBEY, ZFHX3, ZNF135, ZNF264, ZNF439, ZNF528, ZNF578, ZSCAN18
Column: pcbi.1009317.s007.csv--ensembl_gene_id
Caption: Comma-delimited file with the information on the top-500 genes coming out from the meta-analysis: Ensemble gene ID, HGNC symbol, extendend name, chromosome band, occurrences of DE, mean and median log2 fold change (and its standard deviation); expression in the tissue categories, entropy (both for macro and micro tissue categories), pseudo-t-score, interactor level and TAD number.(CSV)  Click here for additional data file

Genes (485): AASS, ABCG1, ABHD4, ABHD5, ABHD6, ABI3, ACSS3, ACTL6B, ACTN1, ACVRL1, ADA, ADAM9, ADAMTS1, ADCY8, ADD2, ADD3, ADORA2B, AEBP1, AFF3, AGPAT3, AHCY, AIG1, ALAD, ALDH1A1, ALDH1L1, ALDH2, ALDH6A1, AMH, ANGPT1, ANK1, ANKRD13C, ANP32E, ANXA1, ANXA3, ANXA5, AP2A1, AP2M1, APOE, APP, ARHGEF3, ASAH1, ASAP2, ASPH, ATP2B2, ATP5PF, ATP5PO, ATP7B, B3GNT2, B4GALT6, BACE2, BACH1, BASP1, BBOX1, BCL2, BEX1, BMP7, BRWD1, BST2, BTG2, BTG3, C11orf87, C21orf91, C2CD2, C3, C5orf22, CA1, CA2, CALCOCO2, CAPN2, CAPRIN1, CAT, CBR1, CCDC124, CCKBR, CCN2, CCT8, CD22, CD244, CD300A, CD36, CD44, CD47, CD55, CD74, CD93, CEBPD, CEP350, CFAP298, CFAP410, CFH, CHAF1B, CHL1, CHPT1, CIAO2A, CLCN4, CLOCK, COL18A1, COL6A1, COL6A2, CORO2B, COX8A, CP, CPA3, CPD, CPLX2, CRYZL1, CSF2RB, CST3, CSTA, CSTB, CTNNBL1, CTSC, CTSG, CX3CR1, CXADR, CYBRD1, CYC1, CYGB, CYTL1, CYYR1, DDIT4L, DDX17, DDX18, DHRS3, DIDO1, DIP2A, DIRAS1, DLX1, DNAH11, DOCK9, DONSON, DOP1B, DSCAM, DUSP7, DYRK1A, EAF1, EBF1, EDN1, EIF2AK2, EIF4G3, EMILIN2, EMP1, EMP2, ENO3, ENPP2, EOMES, EPCIP, EPHA3, EPRS1, EREG, ERG, ETNPPL, ETS2, ETV3, ETV5, EVA1C, EZR, FADS3, FAM107A, FARSA, FARSB, FAT4, FCER1A, FCGR2A, FCRLA, FH, FKBP4, FN1, FNDC1, FOLR1, FOS, FST, FUCA1, FXYD6, GABPA, GABRA1, GALC, GALNT17, GART, GATD3, GBP6, GET1, GFRA2, GJA1, GJB6, GLIS3, GM2A, GMPR, GNA11, GORASP1, GPATCH2L, GPC4, GREM1, GSAP, GSK3A, GSN, GUCY1A1, GUCY1B1, GYPC, H2AZ2, HBP1, HBS1L, HDC, HIF3A, HLCS, HMGN1, HNRNPA0, HOXA10, HOXD3, HPCAL1, HPGD, HSP90AB1, HSPA13, HSPG2, ICAM2, IFI27, IFIT1B, IFIT3, IFITM2, IFNAR1, IFNAR2, IGF2BP2, IGFBP5, IGSF8, IL10RB, IL4R, ILF3, INPP4B, INPP5F, IRAG1, IRF7, IRGM, ISLR, ITGA5, ITGB2, ITGB4, ITGB7, ITGB8, ITSN1, KCNH2, KDM6A, KYNU, LAMA5, LARP1, LBH, LCN6, LDHC, LGALS3BP, LPAR6, LRPAP1, LRRC10, LRRN3, LSS, LTN1, LY75, LYRM7, MACROH2A1, MAGI1, MAP2, MBP, MCM3AP, MEIS1, MINDY2, MIS18A, MMP1, MORC3, MPST, MR1, MRPL39, MRPS12, MRPS6, MS4A1, MT1M, MX1, MXI1, MYL4, N4BP2L2, NAF1, NAP1L1, NAV1, NCAM1, NCAM2, NCBP2AS2, NCK2, NDUFV3, NEK7, NIBAN3, NID1, NNAT, NOVA1, NPL, NR4A1, NR4A3, NREP, NRIP1, NT5DC1, NUAK1, OSBPL3, P4HB, PAK2, PALLD, PAPOLA, PAPSS2, PAXBP1, PCNT, PDGFRB, PDK1, PDK3, PDLIM5, PDXK, PEBP1, PECAM1, PFKL, PICALM, PIGP, PIK3C2A, PKM, PKNOX1, PKP2, PLAC8, PLBD2, PLCD1, PLD3, PLEKHO1, PLIN2, PLK2, PLPP3, PLTP, PLXNB2, PNISR, PNMA1, PODNL1, POFUT2, PORCN, PPIB, PPP1CA, PRDM1, PRDX1, PRDX6, PRKCA, PRMT2, PROKR2, PRXL2A, PSMG1, PTTG1IP, PWP2, PYGL, QKI, RASGRP2, RBFOX1, RBM39, RCAN1, RDX, RERE, RFX4, RHOBTB3, RIGI, RMDN1, RNF212, ROBO1, ROGDI, RRP1B, RTP4, RWDD2B, S100A10, S100A13, S100A6, S100A9, S100B, S1PR1, SAMHD1, SAMSN1, SATB1, SCAF4, SCMH1, SELENBP1, SELENOP, SERINC2, SERPINB6, SERPINF1, SERPING1, SEZ6L2, SGCD, SGMS1, SGPP1, SLC12A6, SLC15A2, SLC17A7, SLC25A36, SLC2A1, SLC2A5, SLC39A8, SLC44A1, SLC52A3, SLC5A3, SLC7A2, SLC7A8, SLCO3A1, SMOC1, SNRPB, SOD1, SON, SOSTDC1, SOX15, SOX9, SPARC, SPP1, SPRY1, SPTBN1, SRGN, SSNA1, ST3GAL6, STK26, STK38, STOM, STX7, SUMO3, SYNJ1, SYTL4, TAGLN, TAGLN2, TBC1D9, TBX1, TCF7L2, TFCP2L1, TFR2, THOC7, TIMP1, TIMP3, TMBIM6, TMCO1, TMED10, TMEM196, TMEM259, TMEM50B, TMPRSS3, TMT1A, TNFRSF1A, TP53BP2, TPM2, TRAM1, TRAPPC10, TRDN, TRIB2, TRIM5, TSC22D2, TSHZ2, TSPAN4, TSPYL5, TST, TTC3, TTC39A, TTC39B, TUBB6, TYRO3, U2AF1, UAP1, UBASH3A, UBE2G2, UBE2J1, UBE2W, ULK2, URB1, USP16, USP18, USP25, USP37, VCL, VDR, VIM, VKORC1L1, VPS26C, WARS1, WASF1, WDR4, WWTR1, XPO7, YBEY, ZFHX3, ZNF135, ZNF264, ZNF439, ZNF528, ZNF578, ZSCAN18
Column: pcbi.1009317.s007.csv--hgnc_symbol

Genes (464): AASS, ABCG1, ABHD5, ABHD6, ABI3, ACSS3, ACTL6B, ACTN1, ACVRL1, ADA, ADAM9, ADAMTS1, ADCY8, ADD2, ADD3, ADORA2B, AEBP1, AFF3, AGPAT3, AHCY, AIG1, ALAD, ALDH1A1, ALDH1L1, ALDH2, ALDH6A1, AMH, ANGPT1, ANK1, ANP32E, ANXA1, ANXA3, ANXA5, AP2A1, AP2M1, APOE, APP, ARHGEF3, ASAH1, ASAP2, ASPH, ATP2B2, ATP5PF, ATP5PO, ATP7B, B3GNT2, B4GALT6, BACE2, BACH1, BASP1, BBOX1, BCL2, BEX1, BMP7, BRWD1, BST2, BTG2, BTG3, C21orf91, C2CD2, C3, CA1, CA2, CALCOCO2, CAPN2, CAPRIN1, CAT, CBR1, CCKBR, CCT8, CD22, CD244, CD300A, CD36, CD44, CD47, CD55, CD74, CD93, CEBPD, CEP350, CFAP298, CFAP410, CFH, CHAF1B, CHL1, CHPT1, CIAO2A, CLCN4, CLOCK, COL18A1, COL6A1, COL6A2, CORO2B, COX8A, CP, CPA3, CPD, CPLX2, CRYZL1, CSF2RB, CST3, CSTA, CSTB, CTNNBL1, CTSC, CTSG, CX3CR1, CXADR, CYBRD1, CYC1, CYGB, CYTL1, CYYR1, DDIT4L, DDX17, DDX18, DHRS3, DIDO1, DIP2A, DIRAS1, DLX1, DNAH11, DOCK9, DONSON, DOP1B, DSCAM, DUSP7, DYRK1A, EAF1, EBF1, EDN1, EIF2AK2, EIF4G3, EMILIN2, EMP1, EMP2, ENO3, ENPP2, EOMES, EPCIP, EPHA3, EREG, ERG, ETNPPL, ETS2, ETV3, ETV5, EVA1C, EZR, FADS3, FAM107A, FARSA, FARSB, FAT4, FCER1A, FCGR2A, FCRLA, FH, FKBP4, FN1, FNDC1, FOLR1, FOS, FST, FUCA1, FXYD6, GABPA, GABRA1, GALC, GALNT17, GART, GATD3, GBP6, GFRA2, GJA1, GJB6, GLIS3, GM2A, GMPR, GNA11, GORASP1, GPATCH2L, GPC4, GREM1, GSAP, GSK3A, GSN, GUCY1A1, GUCY1B1, GYPC, HBP1, HBS1L, HDC, HIF3A, HLCS, HMGN1, HNRNPA0, HOXA10, HOXD3, HPCAL1, HPGD, HSP90AB1, HSPA13, HSPG2, ICAM2, IFI27, IFIT3, IFITM2, IFNAR1, IFNAR2, IGF2BP2, IGFBP5, IGSF8, IL10RB, IL4R, ILF3, INPP4B, INPP5F, IRAG1, IRF7, IRGM, ISLR, ITGA5, ITGB2, ITGB4, ITGB7, ITGB8, ITSN1, KCNH2, KDM6A, KYNU, LAMA5, LARP1, LBH, LDHC, LGALS3BP, LPAR6, LRPAP1, LRRC10, LRRN3, LSS, LTN1, LY75, LYRM7, MAGI1, MAP2, MBP, MCM3AP, MEIS1, MINDY2, MMP1, MORC3, MPST, MR1, MRPL39, MRPS6, MS4A1, MT1M, MX1, MXI1, MYL4, N4BP2L2, NAF1, NAP1L1, NAV1, NCAM1, NCAM2, NCK2, NDUFV3, NEK7, NID1, NNAT, NOVA1, NPL, NR4A1, NR4A3, NREP, NRIP1, NT5DC1, NUAK1, OSBPL3, P4HB, PAK2, PALLD, PAPOLA, PAPSS2, PAXBP1, PCNT, PDGFRB, PDK1, PDK3, PDLIM5, PDXK, PEBP1, PECAM1, PFKL, PICALM, PIGP, PIK3C2A, PKM, PKNOX1, PKP2, PLAC8, PLBD2, PLCD1, PLD3, PLEKHO1, PLIN2, PLK2, PLPP3, PLTP, PLXNB2, PNISR, PNMA1, PODNL1, POFUT2, PORCN, PPIB, PPP1CA, PRDM1, PRDX1, PRDX6, PRKCA, PRMT2, PROKR2, PRXL2A, PSMG1, PTTG1IP, PWP2, PYGL, QKI, RASGRP2, RBFOX1, RBM39, RCAN1, RDX, RERE, RFX4, RHOBTB3, RIGI, RMDN1, RNF212, ROBO1, ROGDI, RRP1B, RTP4, S100A10, S100A13, S100A6, S100A9, S100B, S1PR1, SAMHD1, SAMSN1, SATB1, SCAF4, SCMH1, SELENBP1, SELENOP, SERINC2, SERPINB6, SERPINF1, SERPING1, SEZ6L2, SGCD, SGMS1, SGPP1, SLC12A6, SLC15A2, SLC17A7, SLC25A36, SLC2A1, SLC2A5, SLC39A8, SLC44A1, SLC52A3, SLC5A3, SLC7A2, SLC7A8, SLCO3A1, SMOC1, SNRPB, SOD1, SON, SOSTDC1, SOX15, SOX9, SPARC, SPP1, SPRY1, SPTBN1, SRGN, SSNA1, ST3GAL6, STK26, STK38, STOM, STX7, SUMO3, SYNJ1, SYTL4, TAGLN, TAGLN2, TBC1D9, TBX1, TCF7L2, TFCP2L1, TFR2, THOC7, TIMP1, TIMP3, TMBIM6, TMCO1, TMED10, TMEM196, TMEM259, TMEM50B, TMPRSS3, TMT1A, TNFRSF1A, TP53BP2, TPM2, TRAM1, TRAPPC10, TRDN, TRIB2, TRIM5, TSC22D2, TSHZ2, TSPAN4, TSPYL5, TST, TTC3, TTC39A, TTC39B, TUBB6, TYRO3, U2AF1, UAP1, UBASH3A, UBE2G2, UBE2J1, UBE2W, ULK2, USP16, USP18, USP25, USP37, VCL, VDR, VIM, VKORC1L1, VPS26C, WASF1, WDR4, WWTR1, XPO7, YBEY, ZFHX3, ZNF135, ZNF264, ZNF578, ZSCAN18
Column: pcbi.1009317.s008.csv--gene_symbol
Caption: Comma-delimited file with the output when querying the DysGeNet database with the top-500 genes.(CSV)  Click here for additional data file

Paper: PMC8496798
